Paper: PMC5569462
Source: Rummagene, which extracts columns of genes from supplementary tables. Genes are given as human symbols even where the study used another organism, and not in the table's order.

Column: 12929_2017_Article_370.nxml--Primary_antibody
Caption: an indirect peroxidase-labeling method, as described previously [30]. Briefly, sections were de-waxed, microwaved in **1**  Primary antibodies used for the immunohistochemical investigationsCD3CD8CD68cleaved caspase-3CXCL12CXCR4CYP3ACYP2BCYP2E1F4/80heme oxygenase 1iNOSTNF-α
Genes (7): CD8A CXCR4 CXCL12 CYP2E1 CYP2B6 CD68 CYP3A4
